Source: Rummagene, which extracts columns of genes from supplementary tables. Genes are given as human symbols even where the study used another organism, and not in the table's order.

Genes (346): ABCC11 ABR ACOT9 ACSL3 ACSL4 ACTA1 ACTA2 ACTB ACTL6A AKAP8 ALK ANXA5 ANXA6 APOA1 ASPM ATAD3A ATAD3B ATP5F1A ATP6V1G2 BAG2 BAG5 C1QBP CAD CALM1 CAMK2G CAPNS1 CAPRIN1 CCT2 CCT3 CCT4 CCT5 CCT6A CCT7 CCT8 CDC73 CDK5RAP2 CEP170 CHD4 CLPX CLTC CLTCL1 COPB2 COQ9 COXFA4 CPNE1 CPNE3 CPNE7 CPT1A CSE1L CTNND1 DARS1 DBI DCD DDX17 DDX21 DDX3X DDX42 DDX5 DES DHX15 DHX9 DNAJA1 DNAJA2 DNAJB11 DNAJB12 DOCK7 DSC1 DSG1 DSP DYNLL1 EEF1A1 EEF1A2 EEF1G EFEMP1 EFTUD2 EIF2B4 EIF3A EIF3I EIF4A1 EIF4E2 EIF4G2 ELOA ELOB ENTPD3 ENY2 ESYT1 EXD1 F7 FBLN5 FLG FLNA FLNB FLNC FUS GABRE GAPDH GCN1 GFAP GIGYF1 GIGYF2 GPATCH8 GTF2I GUCA1B H1-2 H2AC4 HAUS5 HAUS6 HCAR3 HDAC1 HGS HNRNPA2B1 HNRNPF HNRNPH1 HNRNPH3 HNRNPK HNRNPM HNRNPU HPCA HPCAL1 HRNR HSP90AA1 HSP90AB1 HSP90B1 HSPA1A HSPA1L HSPA2 HSPA5 HSPA8 HSPA9 HSPB1 HSPD1 HTATIP2 IAPP INA IPO5 JUP KANK2 KDM1A KPLCE KPNA2 KPNA4 KPNB1 KRT10 KRT13 KRT14 KRT16 KRT18 KRT19 KRT2 KRT24 KRT5 KRT6B KRT6C KRT7 KRT71 KRT76 KRT8 KRT9 LAP3 LGALS3 LGALS3BP LLGL2 LMNA LMNB1 LMNB2 LMO7 LONP1 MAPK1 MAPK3 MAPK6 MATR3 MED12 MFAP4 MSH6 MTA2 MYL6B MYLK2 MZT1 MZT2A NDUFA8 NDUFAF4 NEDD1 NME7 NONO NUDT21 NUFIP2 NUP155 NUP50 NUP93 NUTF2 PABPC1 PAF1 PDCD6 PFKP PHKB PIGO PLEC PLEKHB2 PLK1 PNN POLR2B POLR2C PPIL1 PPM1A PPP1CA PPP1R13L PPP2CA PPP3R1 PRDX1 PRDX4 PRICKLE3 PRKAR2A PRKDC PRPF19 PRPF3 PRPH PRPS1L1 PRPS2 PRRC2C PRSS21 PUM2 RACK1 RAD21 RANBP2 RANBP6 RAVER1 RBBP7 RBM22 RCN2 RDH13 RFC2 RFC3 RGPD5 RPL10A RPL11 RPL12 RPL13 RPL13A RPL14 RPL15 RPL17 RPL18 RPL18A RPL19 RPL21 RPL22 RPL23A RPL24 RPL27 RPL31 RPL37A RPL38 RPL4 RPL5 RPL6 RPL7A RPL8 RPLP0 RPLP1 RPLP2 RPRD1B RPRD2 RPS10 RPS14 RPS18 RPS19 RPS2 RPS20 RPS24 RPS27A RPS29 RPS3 RPS4X RPS7 RPS8 RPS9 RUVBL1 RUVBL2 S100A1 S100A2 S100A4 S100B SATL1 SCO2 SDF2 SDF2L1 SEC13 SERBP1 SF1 SF3B2 SFPQ SKP1 SLC25A17 SLC25A5 SLC27A2 SMARCA4 SMARCE1 SMC2 SMC3 SNRNP200 SNRPB SNW1 SRPRB SSBP3 SSR4 SUPT6H TARDBP TCP1 TFRC THBS4 TIMM13 TIMM50 TLE3 TLN1 TNPO3 TRIM29 TTBK2 TTLL12 TUBA1C TUBA4A TUBB TUBB1 TUBB4B TUBG1 TUBGCP2 TUBGCP3 TUBGCP4 TUBGCP5 TUBGCP6 UBAP2L UBR5 VCL VCP VIM WRNIP1 XPNPEP3 XPO1 YBX1 YBX3 YTHDF1 YTHDF2 YTHDF3 YWHAE YWHAQ YWHAZ ZC3HAV1
Column: E10-05-0408_TableS01.xls-proteins-Unnamed_1
Caption: [Supplemental Materials]

Genes (326): ACOT9 ACSL3 ACTA2 ACTB AGGF1 AJUBA AKAP8 ALDH7A1 ALK ANLN ANXA5 ANXA6 APOA1 ATAD3B ATP5F1A ATP5F1B ATP6V1A ATP6V1B2 ATP6V1D BAG2 BAG6 CAD CALM1 CAMK2G CAPN11 CAPN2 CAPNS1 CCT2 CCT3 CCT4 CCT5 CCT6A CCT7 CCT8 CDK5RAP2 CEP170 CFB CHD4 CLTA CLTC COQ9 COXFA4 CPNE1 CPNE7 CUL3 DAZAP1 DBI DCD DDX39A DDX3X DDX42 DDX5 DES DHX36 DHX9 DNAJA1 DNAJA4 DNAJB11 DYNLL1 EEF1A1 EEF1A2 EEF1G EEF2 EIF3C EIF3D EIF4A1 EIF4B EIF4E2 EIF4G1 EIF6 ELOB ENTPD3 EPPK1 ESS2 EWSR1 EXD1 F7 FBLN1 FBLN5 FBXW11 FLNA FLNC FUS FXR1 GABRE GAL GATAD2B GCN1 GFAP GIGYF1 GIGYF2 GOLGA2 GTF2I GUCA1B HAT1 HAUS1 HAUS2 HAUS3 HAUS4 HAUS5 HAUS6 HAUS8 HCAR3 HDAC1 HDAC2 HGS HIKESHI HNRNPA2B1 HNRNPA3 HNRNPD HNRNPF HNRNPH1 HNRNPK HNRNPM HNRNPU HPCA HPCAL1 HSP90AA1 HSP90AB1 HSP90B1 HSPA1A HSPA1L HSPA2 HSPA4L HSPA5 HSPA8 HSPA9 HSPD1 HTATIP2 HYOU1 IAPP IPO5 KDM1A KHSRP KIF20A KIF23 KIF5B KPLCE KPNA2 KPNA4 KPNB1 KRT10 KRT13 KRT14 KRT17 KRT18 KRT19 KRT2 KRT24 KRT35 KRT5 KRT7 KRT76 KRT8 KRT9 LAP3 LGALS3 LGALS3BP LLGL2 LMNA LMNB1 LMNB2 LMO7 LONP1 MAN2C1 MAPK1 MAPK3 MAPK6 MATR3 MCM2 MFAP4 MYCBP2 MYLK2 MYOF MZT1 MZT2A NAP1L4 NCALD NCBP3 NDUFAF4 NEDD1 NME7 NONO NPEPPS NUCLEOLIN NUP153 PABPC1 PDCD2L PDCD6 PEF1 PFKP PIAS2 PIP PLEC PLK1 PNN PPIL1 PPM1A PPP1CC PPP1R13L PPP2R1A PPP3R1 PRDX1 PRKDC PRMT1 PRPF19 PRPF3 PRPF8 PRPH PRPS1L1 PRPS2 PRRC2C PSMD1 PSMD13 PSME1 PTPN23 RAB15 RAB1A RAB33B RACGAP1 RACK1 RANBP3 RAP1GDS1 RAVER1 RBBP4 RBM14 RBM22 RCN2 RDH13 RPL11 RPL13A RPL18 RPL19 RPL21 RPL22 RPL31 RPL37A RPL38 RPL5 RPL6 RPL7A RPLP0 RPLP1 RPLP2 RPS10 RPS14 RPS18 RPS21 RPS23 RPS27A RPS29 RPS3 RPS4X RPS8 RUVBL1 RUVBL2 S100A4 S100B SART1 SCAF11 SDF2 SDF2L1 SERBP1 SF1 SF3B2 SF3B4 SFPQ SGTA SLC25A17 SMC3 SMC4 SNRNP200 SNRPF SNW1 SPTBN1 SRPRB SRSF7 SSB STUB1 SUPT6H SYF2 TARDBP TCEAL4 TCP1 TESC TFRC THBS4 TIAL1 TIMM13 TIMM50 TLN1 TNPO3 TNRC6B TRAP1 TREX2 TRIM29 TUBA1C TUBA4A TUBA4B TUBB TUBB4B TUBG1 TUBG2 TUBGCP2 TUBGCP3 TUBGCP4 TUBGCP5 TUBGCP6 TXNL1 UBAP2L UBR5 UGGT1 USP14 VCL VCP VIM VPS26A XPO1 XRN1 YLPM1 YTHDF1 YTHDF2 YTHDF3 YWHAE YWHAQ YWHAZ
Column: E10-05-0408_TableS01.xls-proteins-Unnamed_6
Caption: [Supplemental Materials]

Genes (19): CALM1 DSP GIGYF2 HAUS6 HNRNPH1 ITPR3 LMNA LMO7 NEDD1 PNN PPP1R13L RAVER1 TRIM29 TUBGCP3 TUBGCP5 TUBGCP6 UBAP2L UBR5 XRN2
Column: E10-05-0408_TableS01.xls-phosphorylation-Phosphorylation
Caption: [Supplemental Materials]

Genes (26): CCT2 CCT3 CCT4 CCT5 CCT6A CCT7 CCT8 CDK5RAP2 HAUS1 HAUS2 HAUS3 HAUS4 HAUS5 HAUS6 HAUS8 LGALS3BP MZT1 NEDD1 NME7 PLK1 RUVBL1 RUVBL2 TCP1 TUBGCP4 TUBGCP5 TUBGCP6
Column: zmk3963.nxml--Protein
Caption: large number of proteins, some of which were specifically associated with mitotic γTuRCs (Supplemental **Table 1**)  Composition of interphase and mitotic γTuRCsControl peptidesγ-TubulinGCP2GCP3GCP4GCP5GCP6GCP-WDGCP8AGCP8BMOZART1NME7LGALS3BPCDK5RAP2RUVBL2RUVBL1TCP1CCT2CCT3CCT4CCT5CCT6ACCT7CCT8HAUS1HAUS2HAUS3HAUS4HAUS5HAUS6HAUS8PLK1

Paper: PMC2982109
